Gene lists read by software from the paper's tables and supplementary files (Rummagene). Names were converted to human gene symbols, whatever the organism studied; row order is not kept.

Genes (32): TBC1D5, TEK, ZMAT2, ENDOG, CLIP1, PKN3, RPL13, CDK10, ZDHHC5, TCF25, FGFR1, KCNG2, ZDHHC2, SNRNP70, NMRAL1, CNN3, MAP7D1, PPP2R3C, ABCB1, AP3B2, CXXC5, PRORP, PCNX1, DND1, GABPB2, IK, CCDC92, CORO7, TMCO6, CHMP1A, PRPSAP2, CPNE7
Column: v1.xml-Table_3-Gene

Paper: PMC5851843
